Gene lists read by software from the paper's tables and supplementary files (Rummagene). Names were converted to human gene symbols, whatever the organism studied; row order is not kept.

Genes (8): CYP2C9 TBP CYP2E1 CYP2D6 CYP3A4 CYP2B6 CYP1A2 UBC
Column: metabolites-15-00452.nxml-Table_1-Primer

Paper: PMC12298852
